Paper: PMC10999685
Source: Rummagene, which extracts columns of genes from supplementary tables. Genes are given as human symbols even where the study used another organism, and not in the table's order.

Column: fmed-11-1342176.nxml-TABLE_1-Targeted_cytokines
Genes (8): IL13, IL31, IL5, IL4, IL17A, IL23A, IL22, TSLP
